Paper: PMC11786667
Gene lists read by software from the paper's tables and supplementary files (Rummagene). Names were converted to human gene symbols, whatever the organism studied; row order is not kept.

Column: mmc1.pdf-0-Unnamed_0
Genes (18): APC ARID1A ASXL1 ATM BRAF ERBB3 FAT2 FBXW7 GNAS KRAS LRP1B PIK3CA POLD1 POLE SMAD4 SOX9 TCF7L2 TP53

Column: mmc1.pdf-1-Unnamed_0
Genes (11): APC ASXL1 KRAS MAP2K1 NF1 PIK3CA ROS1 SMAD4 TCF7L2 TP53 TSC2
